Source: Rummagene, which extracts columns of genes from supplementary tables. Genes are given as human symbols even where the study used another organism, and not in the table's order.

Genes (8): C12orf57, C2, C3, C4A, C5, C6, C7, C9
Column: v319.xml-Table_3-By_Stage

Paper: PMC10723070
